Source: Rummagene, which extracts columns of genes from supplementary tables. Genes are given as human symbols even where the study used another organism, and not in the table's order.

Genes (597): VHL AKT1 SH3TC1 SFPQ CDH11 ITGAE SMTN ACVR1B SMARCB1 SRSF6 CRTC3 SCN3B KNL1 CHEK2 TPM4 MYO1B NCOA1 UNC79 RMI2 MTCP1 LPP LYL1 TPR CHN1 EYA4 PALB2 SDHC CREB3L2 SYT16 DDX6 JAK2 MAF CEP43 SS18L1 HOXA13 ADAMTS18 XPC TSHR JAZF1 PDGFRB SUFU ELK4 TRIM27 CD93 KCNQ5 NRAS LMO7 CD74 EXT1 CCND3 ADAM19 PTPN11 ALK MSH2 ERCC5 MAML2 PKNOX1 CCNE1 SSX2 NUP214 MSI2 DNAH5 ELL OMD ADAMTS20 BAP1 PRF1 MLLT10 PCM1 ELF4 HMGA1 FEV JAK3 KDM6A CCND1 AFDN BRIP1 ZNF521 ERCC2 CBL BCL11B SLC22A15 MCM3AP PBRM1 MAPK8IP2 CRTC1 FOXO4 FGFR2 NUP98 TP53 TRPS1 ASXL1 NTRK3 IGSF22 TTL CNTRL CCDC6 CLSTN2 GAS7 FBXW7 CNBP PBX1 POU5F1 MYO18B CD109 TIAM1 DTNB EML4 IRAG1 JAK1 PAFAH1B2 MAFB FOXP1 MIER3 CLP1 BCL11A BCL7A FAM193B WRN CNTN4 ADARB2 OR10A7 PRDM9 MYCL CDKN2C DICER1 GATA3 PSIP1 ERBB2 COL3A1 HOXA11 NONO BCL3 FAS BIRC3 MYO5C MAP2K4 FCRL4 COX6C TLX1 PLCG2 KATNIP CBFA2T3 FH TMPRSS11A PMS2 TFE3 PTPRS ETV1 IL2 KIF2B IL21R MLLT11 MLF1 IRS4 FLNC AKAP6 STIL PCSK7 FGFR1 GSE1 MYH9 HNRNPA2B1 PIM1 CLTCL1 TOP1 BUB1B CUX1 EPHA3 RECQL4 NCKIPSD TGFBR2 ADAM29 EDNRB RASGRF2 TSC2 TBX22 TCERG1L PCDHA9 MAP2 PLAG1 MUTYH BRCA2 VTI1A OBI1 BRCA1 NIN SYK PMS1 SBDS KTN1 CIC RARA CIITA MN1 APC TFRC FBN2 ROS1 XPO1 ITK FZD3 UBR5 KMT2C PICALM BRD3 ETV6 FANCA SLC45A3 KDM5C CHL1 HNF1A ABCA1 EP300 H1-5 EGFR DNMT3A MSH6 TCF3 SHANK1 RPN1 RABEP1 BLM NDRG1 ARID1A FGFR3 FANCD2 NSD3 ABL2 LCN9 BRD4 NOTCH2 MLLT6 FUBP1 GPC3 TGM3 CARS1 MYB FLI1 MSH3 PTPRU PAX5 CBLC ERCC3 AKT2 DDX10 CDK6 PAX3 SOCS1 ROBO1 NSD2 SMAD4 OR2W3 BRAF NUTM1 EBF1 TMPRSS2 DEK SMAD3 TNFRSF14 MYD88 ZNF331 TLR9 CLTC EPS15 RALGDS PDGFB ATP11A HIP1 PRKD1 SS18 KRAS DDB2 HRAS EDRF1 KIAA1549 BCR HOOK3 SMARCA4 CPAMD8 IDH1 SDHD ATF1 NCOA4 TNFRSF17 MAP2K7 NF2 ABCB11 LCK KALRN LHFPL6 BMPR1A HOXA9 HERPUD1 UBQLNL FN1 PTPN12 DUX4 ADGRG4 THRAP3 HSP90AA1 UHRF2 TCF7L2 MKRN3 KRT73 GATA2 LIFR NACA AKAP9 NFIB KAT6B BCL9 TFEB TRIM24 ACVR2A TET2 EIF4A2 XPA KLK2 BCL2 MPL SLC29A1 TNFAIP3 HLF HSP90AB1 CDX2 TPM3 HOXD11 RAP1GDS1 ATRX KDSR GNA11 RAF1 IL6ST MAP1B MALT1 FLT3 SMO TLX3 TCL1A PRCC TSC1 ETV5 CBFB MLH3 ACSL3 ABL1 NRXN1 SH3GL1 ZMYM2 CD274 ARHGEF10 H4C9 GNAQ SPECC1 RANBP17 EXOC4 CASP8 DDX5 PPP2R1A CHCHD7 NF1 ATM KDR TAF2 PDGFRA CHIC2 FHIT PPARG GLI3 HOXC11 LASP1 WIF1 GOLGA5 GRM1 NFE2L2 DSCAML1 ZNF442 EPHB6 PAX7 PRDM1 CBLB MAP7 ERCC6 GALNS NTRK1 CYLD LGR6 USP6 MDM2 RET MET PER1 MITF GOPC IRF4 PIK3CA PDCD1LG2 OLIG2 IKZF1 GJD4 KLF6 ATIC FIP1L1 MED12 IDH2 TCEA1 SSX4 ARID2 RUNX1T1 CACNA2D3 VRTN AFF4 NPAP1 GRID1 CREBBP NR4A3 ADAMTSL3 STK11 PCDH11X ERCC4 ARHGEF12 MLLT3 ACAN ABI1 CDK12 NEXMIF SNX29 AMER1 FOXO3 FUS CDC73 CDK4 PRRX1 NOS3 ASPSCR1 ARNT PRDM16 POU2AF1 SETD2 MECOM BCL10 MYH11 SDHAF2 CDC27 PRUNE2 CREB1 PAX8 MDM4 TAL1 EWSR1 RBM15 NCOA2 FLCN ELN HOXC13 F8 CEBPA GPR158 PIK3R1 PHOX2B WAS NSD1 CD79B NOTCH1 LAMA1 FOXO1 TCF12 SF3B1 REL FCGR2B LMO1 DDIT3 JUN TAL2 ATP13A1 AFF1 TET1 IL7R MSN SOX9 ZBTB16 PLB1 GPC6 IGFBP3 PATZ1 TNN ACSL6 ARHGAP26 ERC1 PTPRD NAV3 NFKB2 IL13RA1 BCL6 NPM1 RPL22 FANCF ERG GNAS HMGA2 GATA1 CANT1 NKX2-1 COL1A1 DPP10 RB1 RNF213 MYCN CDH1 ETV4 SDHB EXT2 DAXX EZH2 ACKR3 MMP2 AKAP12 KIT PDE4DIP MNX1 CCND2 MUC1 GPHN KMT2A SUZ12 TAF15 AFF3 RUNX1 PERM1 SEMA3D SOX2 TRIP11 NBN TRIM33 PML SSX1 NUMA1 FANCE SRGAP3 LCP1 SORL1 FNBP1 ATP13A5 MYC ZNF208 NTNG1 SMAD2 BTG1 ZNF384 NUP210 PTCH1 GMPS CARD11 FANCG ZMYM4 SRSF3 MLLT1 P2RY8 SEPTIN9 MRTFA KAT6A MYO19 SEPTIN5 FAM161A TFG FOXL2 EVC2 WT1 CD79A TFPT ALDH2 RHOH HAPLN1 SEPTIN6 LMO2 MEN1 UQCRC2 FANCC TCERG1 STAB1 CRLF2 BRINP3 RAD51B PRKAR1A HOXD13 MLH1 GUCY1A2 CREB3L1 CTNNB1 CCNB1IP1 KDM5A ACSL5 FSTL3 SET PTEN P2RX7
Column: ncomms12072-s5.xlsx-Supplementary_Data_4-Supplementary_Data_4_List_of_CRC_cancer_genes
Caption: Supplementary Data 4List of CRC cancer genes

Genes (938): HLA-F SLC6A1 COL4A2 ZSCAN9 GAS6 TMEM115 EMC3 RASSF1 SGO1 IER3 H2BC9 OXTR NELFE IP6K2 LYZL4 SATB1 BTN2A2 NFAT5 H1-5 USP34 OSBPL10 ZKSCAN4 ZNF621 STX16 MICB GALNT15 PHF7 ZSCAN22 SLC27A5 IFITM5 P4HTM GON7 HLA-DRB1 TUBB NELFCD TAP2 CMTM7 NME6 DALRD3 EXOG VIPR1 TATDN2 IKBIP XPO4 UQCC5 B3GNT2 GRM7 TUBB1 ADTRP TMEM43 GLB1 PRSS50 ZCWPW2 C6orf136 DRAM1 F7 HSPA1B NR2C2 SLC17A8 GARIN6 NRSN1 BCL11A TMEM17 MYBPC1 ANKRD28 HLA-DRB5 H3C4 LY6G5B INKA1 ARIH2 UCN2 TMPPE RNF144B CCR1 BAP1 LTF PROZ NEK4 H4C6 CECR2 GNL1 PSMB9 PLCD1 CCK CCDC51 CCDC126 F13A1 TEX264 TDP2 LAPTM5 XPO1 GCM2 ZBTB12 TTC21A SUSD5 MAS1L H4C7 ABCF1 COL7A1 PPP1R10 DXO NCKIPSD SLC5A8 ETFBKMT GPANK1 DDR1 RREB1 RIPK1 ATM CFB GMNN CCNB1 WDR48 WDR82 GTF3C6 SEC22C SAP18 MAK DENND6A ZNF662 JAGN1 SLC22A14 DDX39B NR1H4 TRANK1 CAP2 EHMT2 ATF6B LTA H4C1 STARD3 BLTP3B NAXD LSM3 ZNF660 ULK4 SERPINB1 HLA-C NR1D2 RIC8A ARPP21 TDRP ZMYND10 ZNF311 MCF2L HRH1 SLC35F2 TPMT IQCF3 PPM1M NUP153 CCRL2 ZNF620 OR2H2 ZNF132 PRRT3 EAF1 MATN1 ARL8B CAMKV CCR5 USP4 H3C2 UPF3A ECI2 PGGHG CCDC174 FNIP1 APAF1 C3orf62 TAP1 BTNL2 CHMP2A COL4A1 ZKSCAN8 AGER KIF9 OR10C1 PLXNB1 PARP3 NANOG LZTFL1 CYB561D2 NEK10 RBM15B VARS1 NOTCH4 TXNDC5 KBTBD11 HACL1 ANKRD10 CAMP SLC6A20 TRIM38 CNTN6 TTLL3 MARVELD2 NEDD9 SOAT1 CMTM8 CDC25A CCR4 BTN2A1 MDC1 SEMA3F KIF15 CSRNP1 SLN HLA-G GPR62 SACM1L CXCR6 HEMK1 ZNF831 AMN1 TLR9 AXDND1 PP2D1 IQCF1 FGD4 FBXO25 SLC38A3 CRIPTO H4C8 ITPR1 ACTR6 ANKS1B SYCP2 TUBB2B WNT7A DPPA3 PPP1R3G KIF13A GNPTAB CNTN4 PSORS1C2 CPNE9 CDC42SE2 DUSP22 OR2B2 PFKFB4 COLQ OGG1 ZBP1 TUSC2 CAND2 H2AC16 TSBP1 ZFP82 PPP1R1B H3C10 HLA-DQA1 SLC17A1 TMEM42 MRPS18B OXSR1 PRR3 BTD ZNF197 ARF4 PRELID3B TCTA OR2W1 ITGA9 NDUFAF3 CARS2 GPX1 RPS5 GLYCTK A1BG LY6G6C LY6G5C PXDC1 ZNF502 ZBTB47 ACOT13 TCF19 ZSCAN31 PRRC2A WDPCP NICN1 RAD54L2 NPEPL1 F10 NKAPL OR2H1 HMGN4 MYLIP H3C11 TMEM14B SCN5A IFRD2 HSPA1A H1-6 ZNF860 TRIM42 SNRK RAB22A OCLN C4B CCR8 CCDC71 ACAT1 VAPB PLCL2 ARPC4-TTLL3 SSR1 H2BC12 LMCD1 ZNF619 SLC44A4 HYAL1 LTB DEMA1 TNNC1 SLC25A3 E2F3 SKA3 TREX1 ING1 PUS10 CDKAL1 PPARG XCR1 FAM217A FAM50B NEU1 TNXB H2AC17 ACVR2B RAB20 H3C3 UTP20 NLRP6 OXNAD1 C6orf47 RPUSD3 SOX1 VPS54 H1-2 DEPDC4 OR12D2 H2AC6 OR2B3 ATP6V1G2 MCCD1 CMTM6 ZNF165 ZNF324B HLA-DMA DOCK3 AMIGO3 NANOGNB GNAI2 CTNNB1 LSMEM2 KLHL40 GRM2 TWF2 FKBPL SEC13 H2AC7 ATP5F1E H2BC5 DHX30 CDHR4 SLC9D1 ATXN1 DCDC2 ALS2CL UBE2E1 SYCP2L RASA3 ELMOD1 GNAS TUBGCP3 SLC22A13 FBXL2 RPL29 TNF RPP40 SLC35F5 RPP21 H4C2 SPCS1 GMDS HLA-DQB1 H2BC11 CYP21A2 IL17RC CELSR3 SLC25A38 CLSTN2 SLC22A23 DYNC1LI1 MZF1 TOR3A POMGNT2 PAK1IP1 CDK12 SERPINB6 CLEC3B IL5RA VGLL4 H4C13 ZNF446 APCDD1L ZNF589 KAT2B CRELD1 GFOD1 FAM194C ZNF584 DCLK3 IQCF6 COMMD1 GTF2H4 HINT1 NUP37 LSM2 PRL PHACTR1 BAG6 EXOC2 DCAF1 ZNF8 OTX1 TIMP4 BTN1A1 MON1A KIAA1143 CUL4A FAM217B SCGN TRIM26 PCID2 NHLRC1 TBC1D7 PRSS16 NUP210 DAZL NBEAL2 MLH1 SANBR H2AC4 CDCP1 NISCH UBP1 LY86 CTCFL PBRM1 SLC6A11 CCT4 C6orf62 ZKSCAN7 KRABD1 EGFL8 LARS2 NEUROD2 DLEC1 UBE2M PDE12 TSEN2 H2BC1 IQCF5 RPL15 ARHGEF7 UBD THRB POC1A SH3BP5 LAMP1 RNF123 IRAK2 C3orf18 PSMD13 HHATL GNL3 EDN3 MRS2 PTH1R LHFPL4 H3C6 UBA7 CTSZ DCUN1D2 GOLGA4 BPHL FBXL20 PPP1R3D TMEM14C RBM6 TRIM39-RPP21 ZNF445 GPX5 VHL MOG LRR1 SCN11A H3C7 BHLHE40 ZNF385D TMIE FANCD2 ARL1 GPD1L HLA-DOB IP6K1 DNAH1 IMPDH2 IQSEC1 POM121L2 HYAL2 UBR7 SALL4 CAV3 PEX13 DNM1L ID4 FAM161A RAPGEF6 MUC22 VARS2 XIRP1 GMPPB ERICH1 IRS2 BICD1 RPL32 MAP4 GABBR1 ZSCAN16 BRPF1 FBLN2 CDH26 OR11A1 TMEM170B TRIM10 HLA-E IQCF2 GRIP2 TMPO PMEPA1 DTNBP1 SPO11 CACNA2D2 HLA-DOA TRAK1 RAF1 ENTPD3 CARMIL1 STAB1 PPT2 NOL7 KLHDC8B SPSB4 HLA-A RTP3 NPRL2 FANCD2OS RFTN1 PDCD6IP C6orf52 QRICH1 H2BC13 AMD1 SOX4 SLC26A6 CCR3 AIF1 EEF1E1 KIAA0319 NPHS2 FAM221A CCDC13 SYN2 DSP H3-5 CHL1 RIPOR2 ZNF391 SINHCAF SETD2 KCNH8 KLHL18 PPP1R18 REL SETD5 SLC25A20 EDEM1 CDK7 GPLD1 SPINK8 H2AC14 AMT CHPT1 RAD17 ATP2B2 ALAS1 OR2J3 TRAIP CIDEC CRTAP ABT1 HDAC11 PKP2 TADA3 HLA-DQB2 GASK1A RAB5A NCR3 MPIG6B TOPAZ1 TCAIM BLOC1S5 BET1L H3C8 CMC1 SMARCC1 HSPA1L EFHB NPAT C4A MKRN2 BSN H2BC3 TRIM39 ERVFRD-1 HDGFL1 CLEC4C MED1 CHCHD4 SETMAR H3C12 GHRL ZNF184 TAMM41 FOXF2 NT5DC2 MYRIP TGFBR2 WASHC3 SCAP RIOK1 ABL2 CX3CR1 DEK BRD2 RRP9 TDRD5 FAM8A1 PHACTR3 LRRFIP2 TRIM15 SLC25A18 ACY1 TCAP H2AC13 TRIM40 RNF182 CRBN ABHD14B ZNF35 SIRT5 BTN3A1 MYD88 ADAMTS19 SPACA7 PARPBP H2BC14 SUMF1 RARB PCK1 LY6G6F FGD5 ZSCAN26 NFKBIL1 WHR1 RBM38 LAMB2 MYL3 MYLK4 PRKAR2A CIMIP1 H2AC1 PPP1R11 CNOT10 RHOA YARS2 ATP4B LYRM4 CD83 SLC35B3 H1-1 DUSP7 CCR2 CAMK1 RPSA NRN1 FLOT1 OR14J1 C11orf65 ZDHHC3 ADPRHL1 LATS2 SLC25A36 GORASP1 SDC3 PAPOLG STK31 ARHGEF10 GAS2L3 POU5F1 SCN10A H4C3 ATP11A CLN8 KDM1B PTPN23 GPSM3 DAG1 IL17RE SEMA3G GNAT1 MICA AZI2 SS18L2 PRRT1 CISH SFTA2 SEMA3B C2 RPF2 OR5V1 LY6G6D PBX2 RNF5 EXOSC7 GMPR ZFP14 VILL H1-3 RAD18 ARPC4 OR2J2 CDC16 TOP2B GRK1 GADL1 HLA-DQA2 UGP2 SCAND3 MST1 SHISA5 FYCO1 CTDSPL DDAH2 POLR1H MBOAT1 MRPL57 DPH3 CSPG5 TAF9 PSMG4 ZNF837 LRRN1 SIRT3 CUL5 LRRC3B H4C5 H2AC12 VWA7 RAE1 H1-4 H2BC17 ZSCAN23 TGM4 C6orf15 RNF39 ZFP57 RPL14 CLASP2 UQCRC1 CLIC1 CCHCR1 OXSM OR2B6 CDYL DLGAP2 CSNK2B ELOVL2 SNRNP48 H4C9 SLC17A3 TMA7 CAGE1 SLC17A4 PXYLP1 OR12D3 BMP7 ABHD5 FOXC1 SSUH2 WRNIP1 ZBTB45 GRTP1 TRIM31 H2AC11 DENND5B SKIC2 APOM PSORS1C1 NQO2 CHSY3 H2AC8 SAPCD1 MUC21 NKTR TRIM71 SPIC ZNF501 MAPKAPK3 EHBP1 ACAA1 RBM5 ELP6 CCR9 PRP4K RESF1 AGPAT1 SLC6A6 RABL2A ABHD14A DDX11 SLC17A2 NKIRAS1 ABHD14A-ACY1 IRF4 GCNT2 ALDH5A1 MUCL3 ZNF596 GPX6 PCBP4 SYCP3 ANO10 MSH5 CENPH CCDC125 RBSN DHX16 ABHD16A XPC MTMR14 ZNF324 EDN1 CYP8B1 PSMB8 ADIPOQ SRGAP3 HUS1B SCYL2 TRIM27 TMEM158 FARS2 TMEM40 ATAT1 HIGD1A H4C4 IHO1 TFDP1 CDSN NRM FBXW12 MDH1 BRK1 TUBB2A TRIM28 EPM2AIP1 TMEM255B BTN3A2 PMCH HYAL3 CHAMP1 METTL6 XYLB TRA2A LIMD1 USP19 HFE ANO4 TEX29 RBMS3 JARID2 HLA-DMB MST1R LST1 KGD4 H2BC15 RBM24 MRPS25 HIVEP1 H4C11 CCDC12 UBE2E2 THUMPD3 ATRIP MANF TMEM89 PGBD1 LRRC2 STT3B ZKSCAN3 UBR1 WDR6 MOBP LYRM7 TRNT1 STAC NGLY1 H3C1 HLA-DRA EOMES BTN3A3 ATG7 CAPN7 SERPINB9 TFAP2A ZNF497 H2AC15 EIF1B APEH GLT8D1 BMP6 HLA-B ZSCAN12 FOXQ1 SLC4A7
Column: ncomms12072-s4.xlsx-S13T2-Gene
Caption: Supplementary Data 3Amplified and deleted genes found in syCRCs

Genes (2111): CARM1 C6orf136 COL16A1 HFE PNPLA5 CAMSAP3 SEC16A CRELD2 TMED1 TUBB2B SPOUT1 ZSCAN26 ZC3H7B PICK1 PRKCZ SWSAP1 CARD14 ZBTB21 POLR1H MIEF1 ICAM3 C2CD4C WNT7B NPPB PLEKHM2 RAB3A TOR1A NAGA ZNF558 DENND1C PLVAP HSF2BP GPATCH3 DDX17 PRDM15 PLA2G2C LUZP1 RREB1 INTS11 H4C5 SOX4 AGTRAP ZACN RAPGEF1 TMEM14B EPHA8 FOXF2 SPG7 MED18 REEP6 H2AC15 U2AF1 AIRE ADGRB2 NFKBIL1 ELOA VWA7 TRAPPC2L MUCL3 GALR3 UBE2G2 H4C8 SLC35B3 ZNF683 HDGFL1 UBXN10 DHRS3 APOM AURKAIP1 COQ9 ATP5IF1 FBXO31 WRNIP1 CTRC ICAM1 HUS1B CACNA1A APBA3 ZNF441 KRTAP12-1 LGALS2 CC2D1A MBOAT1 CETP EXOSC10 GPR157 JARID2 APOBEC3G ELOVL2 LDLR PTP4A2 PLPPR2 ATXN10 SRSF4 NRSN1 GARNL3 ZBTB34 ARL2BP LRRC38 TRNAU1AP ZNF560 SRSF10 ENTPD2 WFDC1 CDC34 ERVFRD-1 MIB2 CFAP410 MRPL34 AIF1 RBFOX3 LRRC8A CRLF1 CHERP SURF4 CBARP CBX4 FBXW5 NOL7 CRYAA VAMP3 PTAFR PANX2 RANBP9 ZNF469 PHF5A RHBDF2 ESPN TMEM161A ENTR1 C16orf95 NCR3 SGSH PMPCA CELF5 FAAP100 CSF2RB MVD EIF3D EBI3 SLCO4A1 RPS6KA1 SLC37A1 BTN3A3 CABLES2 DNAH17 PIP5KL1 PODNL1 TCF20 BACE2 ACAP3 CD209 KCTD2 HMGN4 GCDH FUCA1 NUP188 SLC17A4 SLC39A3 LMTK1 TRIM10 ACER1 NBL1 PKN1 NAT9 UNC13D SPPL2B SHFL SERPINB9 P2RY11 MVB12B TRIM65 CROCC ZNF878 RHD ALG12 HES5 MYOM3 GATAD2A DAZAP1 SIK1 JOSD1 TAF12 OR2B3 HNRNPR PERM1 RNF126 RRP7A BHLHE23 POMT1 AP1M1 H2BC17 DCAF15 F13A1 PTK6 DIDO1 IL22RA1 EPB41 QTRT1 EDF1 COL9A3 ENTPD8 HACL2 OR7A5 PINK1 DDI2 ABL1 H1-3 NCAN TRPM2 TOB2 SELENON RCC2 A4GALT RAP1GAP VAV2 TNFRSF18 OR2B6 ZFP57 CHKB TOR1B GMPR CD83 H3C1 FBXO6 DYRK1A FAM110D TCFL5 ZBTB12 ATP5MGL PACSIN2 FADS6 TMEM94 KRTAP10-7 UMODL1 RFX1 FSTL3 RPL38 TXNDC5 MED22 CD300LB ZNF627 MAPK12 BLOC1S5 LY6G6F ABCA2 NPBWR2 LSM2 RAC2 PLOD1 AIF1L SLC2A5 OLFM2 C2CD2 C8G PPDPF DVL1 ZNF317 TBC1D13 ADGRG3 URM1 ZNF391 RPL18A KRTAP10-4 FOXK2 DRC7 MCOLN1 SAMD1 TRIM26 QRICH2 GALE MIER2 SYNGR2 PDPN H1-0 RECQL5 ANAPC11 CERS1 COL5A3 C6orf52 SBF1 KANK2 PHACTR1 SERPINB6 TJP3 CERK PABPN1L FCN2 LY6G5B PWP2 WBP2NL OGFOD3 POFUT2 DNASE2 MUC16 OXLD1 APOL1 POLR2F DNM1 MEGF6 DDOST CORT TMEM184B BARHL1 MIOX CALR3 SMIM7 RHCE REX1BD SBNO2 PRAM1 TLE5 PSORS1C1 RPL11 FAM76A NRARP CALML6 H4C7 INSR WDTC1 CRAT PLA2G2A TMEM278 PGPEP1 LLGL2 H4C13 C9orf50 GTF2F1 TRAPPC10 PLLP TMC6 DAPK3 BRME1 SHISAL1 ZNF844 CYTH1 PADI6 PSPN FSCN2 OR7A17 ZNF491 MEX3D CD300LD PLA2G5 MUC21 OPRD1 DNMT1 S100B JUNB FAM32A ZNF136 TCF19 CASZ1 SUN2 BAG6 ASAP3 ZNF414 NT5C FCN1 H2AC7 UBASH3A DBNDD1 IFI6 COL6A1 ARMC6 MADCAM1 FARS2 FBF1 MOB3A VPS9D1 SSNA1 MAP2K2 IER2 CIMAP1D BEST2 SS18L1 YTHDF1 DHPS MVB12A TNFRSF4 CD300C CIAPIN1 SOCS3 C1QA HSPB7 SLC35E1 ZNF14 CYP4F22 PRAMEF12 DCXR CNGB1 SPOCD1 NDUFA6 UBXN6 GDF1 ECE1 DRC4 CD70 FAM8A1 LONP1 TRIM39 CALR MARCKSL1 SMARCA4 B3GALT5 OTOP2 GET3 SNRNP48 CIBAR2 WDR83OS ANKLE1 OR7G3 HMGCL ZBTB8A SYDE1 SGTA LSS ZBTB8B GALNS SDHB NPDC1 THOP1 TM6SF2 LDLRAP1 DNAJC5 COTL1 NIBAN3 DPM2 RBM24 ADGRG1 NIBAN2 PTGER1 ATP13A1 MRPL20 GPR108 SAP30BP UBXN11 TSSK3 RNF224 OBP2A ZNF556 PPP1R10 CCDC27 SZRD1 TMEM51 ABT1 COL5A1 ZGLP1 SYCE2 GALR2 NCS1 ZNF165 OSBPL2 KCNJ6 OGFR MFSD12 KLHL26 MCHR1 SLC16A8 PRDM16 KLF16 BRWD1 RNASEH2A VARS2 BORCS8-MEF2B TRIM39-RPP21 SYF2 H4C4 MICOS10 ZNF653 ATP6V1G2 GTPBP1 CRISPLD2 ZBTB43 CDR2L RSPRY1 TLE2 EXOC7 CELA3A ZNF20 SAPCD1 RAB8A PEAK3 APOL2 BIRC5 OPRL1 MMP15 CDC37 KRTAP10-12 DIP2A RNF157 FSD1 STPG1 PIGV LRRC8E PHYHD1 TXLNA EFNA2 PSMG1 BRD3 RPP40 GNG7 PCP2 H2BC15 ZNF439 SNRNP40 CDC42EP4 MRPL41 ZNF276 ELANE ZNF750 PKDREJ TMEM82 ZNF791 TRIM40 MTHFR TRIM15 USP10 H3C12 PAK1IP1 SAMD10 BAIAP2 ARHGAP45 SH2D5 LRRC26 CNKSR1 ADGRG5 SLC38A12 NRN1 IER3 CA6 TXN2 NPTX1 KRTAP10-5 MUC22 PRRC2A PIP5K1C IZUMO4 GTSE1 AGMAT DUS1L PRSS16 H2BC5 ZNRF4 LSM14B SLC25A23 ADGRE2 CLPP RTBDN ZBED4 ITGB4 SEPTIN9 SUMO3 PTTG1IP PRR5 H2AC11 OR5V1 RUNX3 ZNF266 ITGB2 SHISA8 FARSA MYLK4 NUP214 GTPBP3 TPRG1L TAF1C DBH H1-5 SNAI3 CCDC183 H2BC13 JSRP1 JPH3 FBLIM1 RLN3 KCNJ15 ERRFI1 PCNT CDK11B H3C7 UPF1 MASP2 MICALL1 MAPK8IP2 MAST3 EEF1A2 ZSCAN9 SPEN NFIC E2F3 GTF3C5 C6orf62 FDX2 STKLD1 AP1M2 OLFM1 ST6GALNAC4 CPAMD8 HES3 NWD1 MECR POLDIP3 ADAMTSL2 FBLN1 ZNF121 DNMT3L H3C11 TSPEAR NEDD9 GGA1 NEU1 KCNQ2 COMP GLE1 HIVEP1 NPB EGFL7 MATN1 ACSF3 ZNF79 KDF1 ANKRD11 SSTR2 C4B JUND KIF1B CARD10 RTL6 CFD ADAMTS13 JPT1 C1QTNF12 ENGASE PRP4K KAZN DPP9 ERLN MIF4GD ARHGAP8 HAPLN4 AKR7A2 ZNF778 APOL4 BMP6 SLX9 RPS28 LCN6 SEMA6B NARF PTPA LCN12 FDXR PSME3IP1 ZBTB46 H4C2 EPHX3 HLA-C ARRDC5 SMPDL3B MKNK2 CPLANE2 SIRT5 ALYREF MRPL54 KXD1 CYB5R3 CIRBP DOT1L MAMDC4 UBALD2 TMEM50A SPHK1 BPHL GFOD1 PSMA7 CEP85 APOL3 PRDX2 SLC5A5 ZNF426 EEF1E1 ST13 DNAJB7 C22orf23 ZNF699 LKAAEAR1 TUBB4B CLIC4 RCC1 PRL CHD5 DNAL4 INSL3 S1PR5 OR2B2 C9orf78 CFAP74 TEN1 CBFA2T3 ZNF77 TCEA2 TINAGL1 LYL1 ZNF57 ASPSCR1 TUBB2A NCMAP PRR22 SURF1 TMEM59L CPNE7 SCO2 HRH3 ZNF555 BORCS8 AFMID NELFE SAPCD2 ZNF184 SPACA9 SLC27A4 KDM1B SLC17A1 CYP2D6 IL17C AKAP8L QSOX2 PHACTR4 PRDM7 COL6A2 CDYL HCRTR1 AJM1 GRIN1 ENDOG PLIN4 WDR4 SLC25A33 KCTD17 ATAD3A EIF4G3 DDX39B GNA15 NDOR1 EPOR ACOT7 SLC25A41 FUT5 PALM3 MRS2 DEK GSE1 NHSL3 KLHDC4 MAD2L2 SDC3 PRKCSH TEKTL1 PTBP1 KIF17 ZNF561 PDXP KLHL17 CYP4F2 COX4I1 MAN1B1 LRRC25 GABRD AUNIP CCL22 ZNF559-ZNF177 GGA3 FKBP8 CDPF1 NCAPH2 SURF2 TRNP1 COL20A1 MX2 LAPTM5 ATP13A2 MED26 MEI1 CFAP157 CATSPER4 SH3BGRL3 RPL36 NDUFA13 CERS4 RNF39 CD300LF SH3GLB2 PSMG4 ARID3A ABCG1 CELA3B SLC45A1 PNPLA6 SLC2A4RG NXNL1 PHF13 HTR6 REXO4 HP1BP3 DHDDS RIPK4 CCDC57 NUP50 GMDS TYK2 SLC26A11 NPPA RPA2 KCNG4 MICA TTC34 SRMS VCF1 TFF1 NOC2L SYCE3 SLC25A10 C4A GPR3 CFB TMEM234 PPP1R8 TNFRSF6B WIZ H2AC12 CATSPERD NOXA1 MAS1L PAX7 RPL3 PYCR1 PRRX2 S1PR4 PIM3 RFX2 LPAR2 TMEM39B ASB6 CIMAP1B KRTAP10-8 ZSCAN31 IQCC ONECUT3 MLLT1 WNT4 H3C3 KANK3 AMH GCNT2 GALK1 CBX7 LTB OCEL1 MFN2 UCK1 ZNF763 KRTAP10-9 H2AC6 ARFGAP3 TSPO PER3 EPS15L1 POU5F1 TTLL1 ADTRP MTG2 H4C1 ALKBH7 GATA5 IRF4 MYLIP FAM3B ADAMTS10 IGSF21 C1QB PLPPR3 CBX6 MOV10L1 CFAP107 LMF2 ZNF559 SWI5 PLCH2 NOTCH1 ST6GALNAC6 GCGR FBXO2 DISP3 FCER2 H4C11 SRSF2 UHRF1 NOTUM DDX39A PDE4A ZNF442 CDKN2D FHAD1 UTS2R H2AC16 MXRA8 ZBTB7A STXBP1 MIDN ETS2 SOX18 ATAD3B TMEM205 OR7D2 H3C2 NIPAL3 SMDT1 PLA2G2E SLC27A1 CASP14 WDR5 BAIAP2L2 EHMT1 MCRIP1 FBXW9 ZSCAN16 UPK3A PLK5 ST6GALNAC1 RERE PPARA RGS19 BAHCC1 RASAL3 CTU2 SET ANO8 SH2D3C TMEM52 CDC42EP1 MRTFA FAM174C LIN28A ARHGEF10L ZNF823 GRIN3B SH3BGR FGR ARHGDIA TFF3 LIME1 DESI1 TMEM240 TNFSF14 CDK9 YJU2 PDGFB SOX10 FAM131C KYAT1 EXTL1 MPPED1 RNF166 AGPAT3 APOBEC3C SLC34A3 TMPRSS6 PFKL MAFG MBD3 XAB2 USP20 CFAP77 ZNF563 CCNL2 OR7C1 USH1G ELOF1 POLR2E ZNF358 TNXB FOXL1 CDSN LCN1 SAMD11 SSU72 SRP68 CCDC137 H4C9 RPL7A KLHDC7B PITHD1 NANOS3 TECR WASF2 SLC7A5 PIAS4 H3C6 ID3 ZFPM1 PARVB ZNF554 GABBR1 ELAVL3 BBLN L3MBTL2 FOXRED2 ACO2 KRTAP12-3 CSDC2 WDR18 SPMIP8 TMEM201 H4C3 B3GALT6 H1-6 FNDC11 NADK FABP3 SFTA2 DIPK1B LHX3 PIERCE1 KEAP1 SPATA33 BTBD17 FAM217A STMN3 TAS1R3 MAP3K6 ZCCHC14 ADARB1 CBX2 ZKSCAN8 RAB42 EEF2 UBR4 FNBP1 AKAP8 ANGPTL4 TRIOBP CSNK1D VWA5B1 BTN1A1 TMEM14C CBX8 TAFA5 HAUS8 NCF4 ENPP7 RPL13 CIMIP4 ID4 PARVG INPP5E CYP4F8 ZDHHC7 KCNAB2 ATG4D SSBP4 QTGAL TOR4A PDE6G NRTN H2AC8 HDAC1 TRUB2 SF3A2 GNL1 RER1 BRD4 DFFB PXDC1 SCUBE1 SLC25A42 ZNF436 OR7C2 SUGP1 DRAXIN STXBP2 UNK PIK3CD WDR83 H2BC3 SLC2A6 GNA11 C6orf47 PHETA2 MMP23B RALGPS1 RAB40B OR10H2 OR2H2 FOXC1 SPTAN1 HLA-E LRSAM1 KHSRP FUBP3 TMEM203 SMIM45 EPHB2 ARHGEF19 ELL GCAT FOXF1 SAFB2 EVI5L NMRK2 CAMK2N1 GAMT RPL12 TK1 FOXJ1 CCDC102A E2F2 H2AC13 OR2W1 USB1 GDF15 MLC1 RIBC2 TTYH2 CLSTN1 JMJD6 TAS1R2 BSG KPNA6 EMC1 TP73 CYBA TYMP BTN2A2 RAVER1 VAV1 TRIM31 NACC2 TTLL12 CDK11A KIFC3 MYADML2 PPP1R11 THAP3 FASN C19orf53 KCNT1 MRPS18B TSLIG1 TAB1 ALDH5A1 TSPAN16 CENPM MCCD1 SHC2 JAK3 EMC8 MYO1F FAAP20 ZNF564 NHERF1 SETX FLOT1 KDELR3 AK1 TLE6 MCAT F2RL3 TMEM221 PADI2 MCM3AP ALPL CPTP KLF1 CBY1 MAPK11 NDUFS7 CSNK1G2 RFXANK SPC24 IRF8 GIPC3 CELA2A MSH5 TSEN54 VWA1 COL18A1 PLA2G2D TMEM141 MAN2B1 UBE2J2 PAXX CDH15 PDE4C GADD45GIP1 RSPH1 HELZ2 GBGT1 GPR142 GIPC1 SAXO5 UBA52 HSPA1B CEL CDK3 TPM4 NPLOC4 PLPP7 ABCA7 PTPRS PKN3 C2 H3C10 HES4 SRRM1 HSD11B1L HSPA1L KCNJ4 RPP21 RRP1B ADAMTSL5 CCDC124 LY6G5C SLC16A5 NCLN MYT1 ZGPAT STX10 CCL25 BANP PHPT1 ZSCAN23 CCL17 SLC44A4 IFFO2 ZNF512B H2BC1 SERHL2 AADACL3 PGLS UAP1L1 NR2C2AP SLC17A2 GPRC5C TST GRAMD4 MFAP2 HGS SCGN NTMT1 TCF25 FZR1 CNR2 TFAP2A TAS1R1 IFT27 SLC2A8 RBBP8NL PARK7 CASP9 NUP153 UBE2O SCNN1D LDLRAD2 MRTO4 SIRAL2 ARID1A ELFN2 PLXNB2 ABCF1 ADSL GNB1 DCDC2B CLCNKA HOMER3 EPHA2 PADI1 PPP1R3G PTGES2 MED16 HMG20B CARD9 APOBEC3D ADGRE3 SLC9A1 SULT4A1 CPSF4L NR0B2 CNN1 LAMA5 SLC22A31 OTUD3 ADAD2 AZU1 MIIP USHBP1 RAB3D PRR5-ARHGAP8 ZNF44 TICAM1 PADI4 RNF213 FAM163B SECTM1 FBXO44 RETN DDR1 ZMYND19 LYPLA2 TNPO2 ZNF593 PUSL1 ODF2 ERG ICAM4 RTEL1 ZDHHC18 TTC38 EHMT2 SIRT6 PADI3 CYBC1 CDT1 GOLGA2 SERPINB1 TMEM222 MRPL58 SNAPC2 BTBD2 TFF2 NFAM1 SACK1F SH3GL1 PIEZO1 ACSBG2 PRXL2B COPE RPS19BP1 BSDC1 ODAD3 SLC38A10 TBC1D7 KRTAP10-2 OR7A10 ACTG1 CAMSAP1 UNC13A EXD3 H6PD CD300A SLC39A11 ILF3 SLC17A9 EIF3G MYMK ARHGEF16 CLIC1 KRTAP10-10 SLC44A2 CAGE1 RABL6 ATXN1 TUBB ADAT3 FAM43B QRFP RNF207 NPTXR FBXL12 GFI1B CCDC159 OAZ1 CRTC1 EDN1 MARCHF2 P4HB TIMM13 RBP7 CAPZB PTRH1 OR10H4 OR7E24 NHLRC1 HDAC10 NTSR1 ZKSCAN4 EP300 DPEP1 HEXD TOMM22 DSCAM NMNAT1 CENPS-CORT CD52 TMEM235 HMGN2 AADACL4 SEC14L1 SDK2 OR12D2 GET1 PIK3R2 TTC16 TIMM44 TUBB3 PLPP2 SLC30A2 CHAF1A MAFF WBP2 DDAH2 CIB3 SCAMP4 S1PR2 ZSWIM4 SLC25A17 TIPE1 RDH8 SPATC1L RALGDS CX3CL1 CANT1 IL40 C20orf204 AGPAT2 RNF208 LCN8 CELSR1 PLEKHJ1 CYP21A2 CDKAL1 TRIM27 GLT6D1 PLIN5 BIK OR2J2 MAP1LC3B TTLL10 GZMM TSPAN10 ICMT ABO SYCP2L TBC1D22A YTHDF2 RAX2 ARRDC1 RPL22 CLCN6 SSR1 KRTAP10-3 FOXC2 BTN2A1 COG1 CD7 LRRC3 LY6G6D GAA B3GNT3 NUP85 H1-4 MC1R TNFRSF8 MTOR OR10H5 LYRM4 PLEKHN1 CLEC17A NDUFA7 TRMU ISG15 PVALB CD300E LCN15 SLC25A34 LCK ANGPTL8 MAST1 PCYT2 ZNF311 ARMC7 TRIR MTFR1L H1-1 RAB11B CEP104 C1orf159 GTF2H4 RAC3 UTS2 USP36 UBL5 CTXN1 DDX49 TNRC6B SRM SNAPC4 GRB2 ECI2 PALM HSH2D DOLK MORN1 SEPTIN3 HMGN1 ATP8B3 PLEKHG5 TNFRSF9 MGAT3 CAPS SLC2A7 ZBTB48 BABAM1 NBPF3 MED27 MCEMP1 FAM50B MRPL4 CSTB LY6G6C IL2RB CHRNA4 CDA TPMT KDM1A NOTCH3 RNF144B TMEM250 NR2F6 EIF4A3 ADM2 TMCO4 EEIG1 POLR2C RAD23A CCDC134 ADGRE1 CACNA1B SUMO2 SARDH TMIGD2 PPP1R26 KATNB1 LMX1B HTR1D C1QC NQO2 WRAP73 RANBP3 PET100 ARFRP1 DNAJC11 GTF3C4 CLEC4M CELA2B TPGS1 PMM1 CACFD1 RANGAP1 DFFA TAF4 SIN3B KRTAP10-6 TRAF2 MPST H3C8 CYP2D7 KISS1R VPS13D CAP2 GPX4 MRPL38 YIPF2 C1orf174 TMPRSS2 AANAT SPSB1 XRCC6 ATCAY USP48 SDF4 ASS1 DUS3L CYP4F11 ZNF625 GPSM1 ARFGAP1 PRRC2B BIRC7 ANKRD54 AKR7L PANK4 ZNF101 LST1 LCN10 SYNC PRSS57 SESN2 PNPLA7 CASKIN2 CLMB CREB3L3 KRTAP10-11 SLC25A25 RIOK1 APRT FGF22 PRDM12 ZC3H18 H3C4 LRRC47 TMPRSS3 POLR3H ZNF557 FAM78A KLHL36 ATP5PD HCN2 CIZ1 RSRP1 OR11A1 MX1 SLC22A23 POM121L2 SIRT7 CHMP1A SPATA2L C19orf25 SPMAP2 CDC42 PVALEF CCHCR1 MPV17L2 ACOX1 IGSF5 SSTR3 TENT5B LRRC45 TSC1 RIPK1 TRIM38 ZDHHC12 PDIK1L OR10C1 PPP1R27 ACOT13 DDX31 FCN3 KRI1 TMEM259 TNN MAN1C1 PIN1 ENDOV AHDC1 RFNG C1QTNF1 S100PBP PPAN-P2RY11 LMNB2 TRMT1 FOXQ1 NAIF1 ZNF709 KIAA0513 DOHH HES2 C6orf15 R3HDM4 YBEY YJU2B H2AC1 GRIN2C PUM1 TIMM29 ANGPTL2 KIAA0319 PRCD CYP4F12 CDK10 ANGPTL7 ACTL9 H2BC11 NDUFA11 CAMTA1 LGALS1 MAP2K7 SUGP2 AKR7A3 TRIP10 UQCR11 PBX4 NACC1 GPS1 VMAC C3 CLCNKB SPATA21 PTGES SLC1A6 LCN2 PTPRU MRPL12 NRM PAEP PLA2G2F MOG RGL3 ARRDC2 MATK KIAA0040 OR7D4 LTA NPHP4 SMC1B ENG TNF VARS1 MAU2 PNPLA3 SMIM24 NFIX POLRMT APOBEC3F CHADL FBXO42 ZFR2 TSSK6 GINS2 COQ4 OR7G1 HSPG2 EIF3I RNF223 ZNF333 CRYBG2 ST6GALNAC2 MCUR1 HLA-G SURF6 MICOS13 CACTIN TBXA2R TMEM170B CHMP6 GPR107 DIRAS1 ZSCAN12 UBD ZNF799 MEAK7 ZNF490 SELENOO ELAVL1 CARMIL1 GMNN HLA-B OR2Z1 SH3BP1 KIAA0930 C1QTNF6 TEF RNF182 PCBP3 GMIP FTCD EXOC2 RRP1 TARDBP MEF2B RCAN3 NSMF TBC1D16 FPGS IFNLR1 NDUFV3 WDR45B ZNF69 EFCAB6 TNFRSF1B TMEM38A DOK4 KLF2 DNLZ SH2D3A LINGO3 ATP2C2 CD164L2 IL17REL PRDM2 NTNG2 MYH9 DCDC2 DNM2 HDGFL2 MFNG KLHDC7A NECAP2 MBD3L1 MRGBP ISYNA1 GMEB1 STK11 ZBTB40 GCM2 KDM4B CD320 APOBEC3B DAND5 SRARP FBN3 MACO1 C19orf44 PEX14 RXRA PCSK4 OR2J3 TNFRSF13C DDA1 FAM167B TMPRSS9 ARSA CLIC3 NOL12 TEKTIP1 CCDC28B CACNA1I NUDC CLEC4G SCAND3 ANAPC2 DOCK6 FIBCD1 TNFSF9 PGBD1 RNF186 FUT3 DMC1 REXO1 CYTH4 KCNN1 ZNF443 FUT7 LSM7 PKNOX1 AJAP1 AP3D1 ALDH4A1 TRABD SKI PLIN3 RBBP4 ZNF846 CRB3 ICAM5 SAMM50 NELFB ECSIT NDUFB7 MMEL1 ABHD8 AK8 LAMC3 GRHL3 OR1M1 OR14J1 FNDC5 ADGRL1 PDE9A STAP2 LRG1 H1-2 TBCD ZNF700 UBIAD1 CPT1B PRPSAP1 LCA5L MRPS2 IL27RA MXRA7 ANKRD24 ABHD16A CYSRT1 TRAPPC5 DNAJC8 MTHFSD ZKSCAN3 PPP1R18 LGALS3BP ATAT1 ATF4 GID8 NKAIN4 MYDGF SNU13 IFI30 TMC8 RPS21 ZNF319 SLC17A3 FN3KRP MPND UCKL1 AGRN LCNL1 CACNG2 ACP5 PPAN H2AC17 FCHO1 NLRC5 MDC1 GRAP2 ATP5F1D OR2H1 SMIM5 STMN1 C21orf58 BRD1 NKAPL GPX5 H2BC12 CSNK2B C19orf38 EVPL TEX19 FEM1A UQCRHL OR12D3 DNAJB1 PTGDS MTNAP1 SLC16A3 LCN9 PAFAH2 LZIC DUSP22 DNAJC16 PGLYRP2 ZNF562 MRPS7 TMEM200B OR1I1 SAFB HSPA1A TCF3 PEX11G LSM4 KIAA2013 CSNK1E EFHD2 CIMIP2A MAP1S EYA3 RAB37 PGD METTL23 IL12RB1 PRR3 CCDC40 WHR1 SLC35E2B BST2 TCEA3 PEX10 GMEB2 ZNF433 ZER1 DHX16 ACTRT2 PSORS1C2 TNFRSF14 ICOSLG KLHL21 APOBEC3A ABHD17A IER5L OBP2B THEMIS2 H4C6 ZCCHC17 MUL1 PCP4 DYNC2I2 SFN TPRN DEF8 GADD45B MIGA2 MRI1 DTNBP1 PEF1 KHDRBS1 GPR153 HNRNPM LY86 ZNF440 ABHD16B UBE4B ZBTB17 CIROZ TNFRSF25 RIPOR2 SHD BTN3A1 SKIC2 ARL16 USE1 RBX1 H3-3B KIF19 SLC25A19 ACTL8 TRIM63 CPNE2 TPD52L2 TEPSIN YARS1 MYO15B GPX6 CYP4F3 MPIG6B SOHLH1 H2BC14 ENO1 SERINC2 SGSM3 H2AC4 DXO TNRC6C SYNGR1 DOLPP1 DSP HOOK2 MICB UBAC1 MISP NKAIN1 CTNNBIP1 KRTAP12-4 SLC19A1 PRKACA CNN2 DNAI2 FN3K ADRM1 H2AC14 OR10H1 CILP2 ANGPTL6 YJEFN3 PRTN3 ARHGEF18 OR10H3 ASF1B ENTHD1 XPNPEP3 COLGALT1 DENND6B STPG3 MGAT5B TRIM47 GPN2 GPLD1 CBS MYO9B RPS15 ZNF177 APOBEC3H MAK FANCA TIMP2 TDP2 PDXK OTOP3 PGS1 PLA2G6 DPP7 EXOSC2 TOR2A CA5A ATAD3C GATD3 DPH7 PPP6R2 OR7G2 HLA-F MFSD11 SREBF2 TTF1 GPANK1 PAQR7 EIF3L IQCN KRTAP12-2 RPTOR KIF13A PRPF6 H2BC9 STX12 NOL9 XKR8 CYGB SPIRE2 HLA-A SLC66A1 SYTL1 HID1 NDUFAF8 BTN3A2
Column: ncomms12072-s4.xlsx-UH2T1-Gene
Caption: Supplementary Data 3Amplified and deleted genes found in syCRCs

Genes (102): SLC39A13 TSPAN33 CELF1 LAMA5 EED CLCA4 URI1 PSMC3 PDC CLVS2 TATDN3 SLC6A3 MYBPC3 NSL1 BRD9 OGFR N4BP2 NKD2 ARFGAP1 TPR PRG4 FBXO25 PWWP2A GABARAPL1 FLVCR1 SELENOF LHX2 PDS5A STRIP2 YTHDF1 LSM14B AHCYL2 GATA5 HRH3 RASGEF1A SLC12A7 KBTBD4 MTG2 ZNF860 DIDO1 TAF4 COL20A1 NTSR1 CLPTM1L SS18L1 COL9A3 MPDZ TTC1 SLCO4A1 NDUFS3 MTCH2 MADD PTPMT1 SLC6A19 TPPP FABP6 NKAIN4 TRDN TRIP13 ODR4 TCFL5 CSGALNACT2 BHLHE23 SPI1 TERT CCDC81 OSBPL2 CAND1 CEP72 C1QTNF4 HIKESHI SPATA45 CLEC7A RHOH MRGBP FAM180B SH3GLB1 HS2ST1 SNTN SLC17A9 LMO4 RAPSN CDC42EP1 ADRM1 PSMA7 GARIN4 OLR1 TMEM52B SMO GID8 LGALS2 RBBP8NL SLC6A18 NR1H3 ZNF532 CABLES2 RPS21 BIRC7 ZDHHC11 ZCCHC24 CHRNA4 BATF3
Column: ncomms12072-s4.xlsx-UH6T1-Gene
Caption: Supplementary Data 3Amplified and deleted genes found in syCRCs

Paper: PMC4935966 (part 1 of 5)
